Paper: PMC5437632
Source: Rummagene, which extracts columns of genes from supplementary tables. Genes are given as human symbols even where the study used another organism, and not in the table's order.

Column: 12920_2017_271_MOESM1_ESM.docx-0-Gene
Caption: (large deletions/duplications). SNV calls are the union of output from two tools: MuTect version **1**  Supplementary Methods and Tables S1-S6. (DOCX 93 kb)
Genes (76): ABRAXAS1 ALK APC ATM BAP1 BARD1 BLM BMPR1A BRCA1 BRCA2 BRIP1 CDH1 CDK4 CDKN2A CHEK2 DICER1 EGFR EPCAM FH FLCN GATA2 GREM1 HRAS JAK2 KIT KRAS MAX MEN1 MET MITF MLH1 MRE11 MSH2 MSH6 MUTYH NBN NF1 NF2 NRAS PALB2 PAX5 PDGFRA PHOX2B PMS2 POLE PTCH1 PTEN RAD50 RAD51 RAD51B RAD51C RAD51D RB1 RECQL4 RET RUNX1 SDHA SDHAF2 SDHB SDHC SDHD SMAD3 SMAD4 SMARCA4 SMARCB1 STK11 SUFU TERT TGFBR1 TGFBR2 TMEM127 TP53 TSC1 TSC2 VHL WT1

Column: 12920_2017_271_MOESM1_ESM.docx-1-Gene
Caption: (large deletions/duplications). SNV calls are the union of output from two tools: MuTect version **1**  Supplementary Methods and Tables S1-S6. (DOCX 93 kb)
Genes (20): APC ATM BAP1 BRCA1 BRCA2 CDH1 CDKN2A CHEK2 EGFR FH MLH1 MSH2 MSH6 MUTYH PALB2 PTEN RB1 SMAD4 STK11 TP53

Column: 12920_2017_271_MOESM1_ESM.docx-2-Gene
Caption: (large deletions/duplications). SNV calls are the union of output from two tools: MuTect version **1**  Supplementary Methods and Tables S1-S6. (DOCX 93 kb)
Genes (11): APC ATM BMPR1A BRCA1 BRCA2 CDH1 EPCAM FH MLH1 MSH2 PALB2

Column: 12920_2017_271_MOESM1_ESM.docx-4-Gene
Caption: (large deletions/duplications). SNV calls are the union of output from two tools: MuTect version **1**  Supplementary Methods and Tables S1-S6. (DOCX 93 kb)
Genes (7): MITF NF1 RAD51B RB1 RUNX1 SDHB SDHC

Column: 12920_2017_Article_271.nxml--Gene
Caption: indels and 44 samples for germline CNVs (large deletions and duplications), with the majority (**1**)  List of genes with positive samples tested in the validation studyExons TestedAPCATMBAP1BMPR1ABRCA1BRCA2CDH1CDKN2ACHEK2EGFREPCAMFHMLH1MSH2MSH6MUTYHPALB2PTENRB1SMAD4STK11TP53TOTAL
Genes (22): APC ATM BAP1 BMPR1A BRCA1 BRCA2 CDH1 CDKN2A CHEK2 EGFR EPCAM FH MLH1 MSH2 MSH6 MUTYH PALB2 PTEN RB1 SMAD4 STK11 TP53
